Paper: PMC7359499
Gene lists read by software from the paper's tables and supplementary files (Rummagene). Names were converted to human gene symbols, whatever the organism studied; row order is not kept.

Column: 12935_2020_Article_1413.nxml--Gene; 12935_2020_Article_1413.nxml--Genes
Caption: model showed a good performance in stratification in clinical stage I–II & III–IV, grade G**3**  Relations between the expression of the autophagy-related genes and the clinicopathological factors in endometrial cancertCDKN1BDLC1EIF4EBP1ERBB2GRID1
Genes (5): CDKN1B, DLC1, EIF4EBP1, ERBB2, GRID1
